Paper: PMC8257954
Source: Rummagene, which extracts columns of genes from supplementary tables. Genes are given as human symbols even where the study used another organism, and not in the table's order.

Column: fmolb-08-668402.nxml--Gene_ID
Caption: MCM8 and MCM9 (Figure 1). The mRNA expression levels of MCMs were showed in **Table 1**  The significant changes of MCMs expression in subgroups of sarcomaMCM1MCM2MCM3MCM4MCM5MCM6MCM7MCM8MCM9MCM10
Genes (10): MCM10 MCM2 MCM3 MCM4 MCM5 MCM6 MCM7 MCM8 MCM9 SRF
